Paper: PMC10257426 (part 1 of 3)
Gene lists read by software from the paper's tables and supplementary files (Rummagene). Names were converted to human gene symbols, whatever the organism studied; row order is not kept.

Column: MOL2-17-1041-s007.xlsx-Immune_cells_geneset-Unnamed_3
Caption: were obtained from Tan et al. [28]. These gene lists were given in Table **S3**  Table S3. Gene list for 18 different immune cells, 50 different hallmark pathways, epithelial and mesenchymal gene signatures curated from different sources  Click here for additional data file
Genes (18): ABCB4, ABCC4, ABCG2, ABHD2, ACP5, ADRM1, AKT3, ALPL, ANP32B, APBA2, APOE, AQP3, B3GAT1, CCL1, CCL3L1, DUSP4, LAG3, S1PR5

Column: MOL2-17-1041-s007.xlsx-Immune_cells_geneset-Unnamed_4
Genes (17): ACACB, ADCYAP1, AHSA1, APOL3, AQP9, ASF1A, ATF7IP, ATG7, BACH2, BLVRB, BST1, CD72, CXCR5, EBI3, FOXJ1, HAVCR2, TTC38

Column: MOL2-17-1041-s007.xlsx-Immune_cells_geneset-Unnamed_5
Genes (17): ATF2, ATM, BCAT1, BCL11A, BTN3A2, C1GALT1C1, CALB2, CARD9, CCR2, CD93, CLEC5A, CTSW, GTF3C1, LDLRAD4, LPCAT4, PDCD1, TRMO

Column: MOL2-17-1041-s007.xlsx-Immune_cells_geneset-Unnamed_6
Genes (17): BATF, BLK, C1orf54, CASP8, CAT, CCL7, CCT6B, CD1A, CDK5R1, CEACAM3, CEACAM8, DDX17, DUSP2, FOXP3, GZMB, LAMP3, MADD

Column: MOL2-17-1041-s007.xlsx-Immune_cells_geneset-Unnamed_7
Genes (16): BLNK, BORA, CARD8, CCR3, CD163, CD1B, CD37, CDC14A, CHGB, CMA1, CREB5, EWSR1, GNLY, IL21R, ITGA4, OAS3

Column: MOL2-17-1041-s007.xlsx-Immune_cells_geneset-Unnamed_8
Genes (16): CCL18, CCR9, CD1C, CD28, CD3D, CD68, CEP68, CHI3L2, CLC, CPA3, CRISPLD2, FLI1, GZMA, KIR2DL3, L1CAM, MPPED1

Column: MOL2-17-1041-s007.xlsx-Immune_cells_geneset-Unnamed_9
Genes (16): CD19, CD1E, CD209, CD3E, CD84, CSF3R, CTSG, CXCL13, CYSLTR2, DDX50, GDPD5, GZMH, IFT38, KIR2DS1, LIPA, MUC3B

Column: MOL2-17-1041-s007.xlsx-Immune_cells_geneset-Unnamed_10
Genes (16): ADGRE1, CD33, CD3G, CD72, CH25H, CHI3L1, CREBZF, CYP4F3, ELANE, FAM111A, HEY1, KIR2DL1, KLRB1, LRP1, LTK, TRAPPC9

Column: MOL2-17-1041-s007.xlsx-Immune_cells_geneset-Unnamed_11
Genes (16): CD36, CD69, CHIT1, CLEC10A, COCH, CYLD, DYSF, EPN2, FRYL, GATA2, H4C12, KIR2DS5, KLRD1, LRRC42, MEFV, PLA2G6

Column: MOL2-17-1041-s007.xlsx-Immune_cells_geneset-Unnamed_12
Genes (16): CD8A, CDK5, CLEC5A, CR2, CSF1R, DOCK9, FCAR, GALC, GOLGA8A, HDC, ICA1, KIR3DL1, KLRF1, MARCO, NFATC4, RRAD

Column: MOL2-17-1041-s007.xlsx-Immune_cells_geneset-Unnamed_13
Genes (14): CETN3, COL8A2, CTNS, DTNB, FCGR3B, HPGD, ICOS, IL10RB, KCNK5, KIR3DL2, KLRK1, MMP12, PTGDR2, XCL1

Column: MOL2-17-1041-s007.xlsx-Immune_cells_geneset-Unnamed_14
Genes (15): COLEC12, CPPED1, CSE1L, ELAPOR1, F13A1, FCRL2, FOXP1, HES1, HPGDS, ITM2A, KIR3DL3, KLRF1, MNDA, NKG7, TBC1D5

Column: MOL2-17-1041-s007.xlsx-Immune_cells_geneset-Unnamed_15
Genes (15): CTSK, FABP4, FPR1, FYB1, GEMIN6, GLDC, H1-2, KIR3DS1, KIT, LGALS1, LRBA, MAF, MRC1, RORA, TBCD

Column: MOL2-17-1041-s007.xlsx-Immune_cells_geneset-Unnamed_16
Genes (14): CXCL5, FPR2, FZD2, GNG7, GNLY, HNRNPH1, HRH4, MAGEH1, MAPK7, MS4A6A, NAP1L4, RUNX3, SPON2, TRA

Column: MOL2-17-1041-s007.xlsx-Immune_cells_geneset-Unnamed_17
Genes (15): CD101, CYBB, EZR, G0S2, GPT2, GSTT1, HLA-DOB, INPP4B, KLHL7, MAOB, MRTFB, NUP107, PELO, PMEPA1, SIGIRR

Column: MOL2-17-1041-s007.xlsx-Immune_cells_geneset-Unnamed_18
Genes (11): DNASE2B, GUCA1A, GZMA, HLA-DQA1, IL5RA, KLF12, KRT80, MLPH, MYO6, PHF10, PLEK

Column: MOL2-17-1041-s007.xlsx-Immune_cells_geneset-Unnamed_19
Genes (11): EMP1, GZMH, HPSE, HS3ST2, KBTBD11, LAMC1, MPO, MYO7A, PPP2R5C, PRSS23, ZBTB16

Column: MOL2-17-1041-s007.xlsx-Immune_cells_geneset-Unnamed_20
Genes (11): CXCR2, FDX1, GZMK, KCNH2, LCORL, LMAN2L, MAP3K1, MS4A2, PASK, PTGIR, RPA1

Column: MOL2-17-1041-s007.xlsx-Immune_cells_geneset-Unnamed_21
Genes (10): CXCR2, FN1, IL2RB, KMT2A, LMNB1, MMP12, NR0B1, PDCD1, SEC24C, ST8SIA4

Column: MOL2-17-1041-s007.xlsx-Immune_cells_geneset-Unnamed_22
Genes (9): GM2A, KCNJ15, LCK, MS4A6A, MYO15B, POMT1, PPM1H, SLC25A12, STAB1

Column: MOL2-17-1041-s007.xlsx-Immune_cells_geneset-Unnamed_23
Genes (11): GPC4, IGL, LILRB2, MPL, MPZL1, NEFL, NUDT9, PRG2, PTPN13, RCOR3, SRSF10

Column: MOL2-17-1041-s007.xlsx-Immune_cells_geneset-Unnamed_24
Genes (10): ANOS1, FABP1, MGAM, NFATC3, NKG7, PDXK, PTGS1, PVALB, RNASE2, TRA

Column: MOL2-17-1041-s007.xlsx-Immune_cells_geneset-Unnamed_25
Genes (11): FABP5, MARCO, MEF2C, MME, PCM1, PIK3IP1, PPARG, RRP12, SCG2, SH3TC1, UBE2L3

Column: MOL2-17-1041-s007.xlsx-Immune_cells_geneset-Unnamed_26
Genes (11): FADD, ME1, MICAL3, PCNX1, PDE4B, PREP, PTRH2, SIAH1, SIGLEC6, SIRPG, YME1L1

Column: MOL2-17-1041-s007.xlsx-Immune_cells_geneset-Unnamed_27
Genes (9): MFAP3L, MS4A1, MS4A4A, RAP1GAP, S100A12, SLC18A2, SLC7A10, SMPD3, TIMM13

Column: MOL2-17-1041-s007.xlsx-Immune_cells_geneset-Unnamed_28
Genes (10): MINPP1, MSR1, OSBPL10, PHC3, SIGLEC5, SLC24A3, SLC26A6, SMAD1, SYNJ1, ZAP70

Column: MOL2-17-1041-s007.xlsx-Immune_cells_geneset-Unnamed_29
Genes (9): PCOLCE2, PNOC, POLR2J2, RPS24, SLC22A4, SLC7A8, ST8SIA1, TAL1, TGIF1

Column: MOL2-17-1041-s007.xlsx-Immune_cells_geneset-Unnamed_30
Genes (9): PSPC1, PTGDS, QRSL1, RPS7, SLC25A37, STK39, SYT17, THBS1, TPSAB1

Column: MOL2-17-1041-s007.xlsx-Immune_cells_geneset-Unnamed_31
Genes (9): RAI14, REPS1, RPS9, SCN3A, TACSTD2, TECPR2, THADA, THBS4, TPSB2

Column: MOL2-17-1041-s007.xlsx-Immune_cells_geneset-Unnamed_32
Genes (9): DBNL, DCSTAMP, RPP38, SCARB2, SLC15A2, TIPARP, TNFRSF10C, TOX, VWA5A

Column: MOL2-17-1041-s007.xlsx-Immune_cells_geneset-Unnamed_33
Genes (7): CCL13, SCG5, SLC7A6, SPIB, TKTL1, TSHR, VASH1

Column: MOL2-17-1041-s007.xlsx-Pathways_geneset-HALLMARK_OXIDATIVE_PHOSPHORYLATION
Genes (200): ABCB7, ACAA1, ACAA2, ACADM, ACADSB, ACADVL, ACAT1, ACO2, AFG3L2, AIFM1, ALAS1, ALDH6A1, ATP1B1, ATP5F1A, ATP5F1B, ATP5F1C, ATP5F1D, ATP5F1E, ATP5MC1, ATP5MC2, ATP5MC3, ATP5ME, ATP5MF, ATP5MG, ATP5PB, ATP5PD, ATP5PF, ATP5PO, ATP6AP1, ATP6V0B, ATP6V0C, ATP6V0E1, ATP6V1C1, ATP6V1D, ATP6V1E1, ATP6V1F, ATP6V1G1, ATP6V1H, BAX, BCKDHA, BDH2, CASP7, COX10, COX11, COX15, COX17, COX4I1, COX5A, COX5B, COX6A1, COX6B1, COX6C, COX7A2, COX7A2L, COX7B, COX7C, COX8A, COXFA4, CPT1A, CS, CYB5A, CYB5R3, CYC1, CYCS, DECR1, DLAT, DLD, DLST, ECH1, ECHS1, ECI1, ETFA, ETFB, ETFDH, FDX1, FH, FXN, GLUD1, GOT2, GPI, GPX4, GRPEL1, HADHA, HADHB, HCCS, HSD17B10, HSPA9, HTRA2, IDH1, IDH2, IDH3A, IDH3B, IDH3G, IMMT, ISCA1, ISCU, LDHA, LDHB, LRPPRC, MAOB, MDH1, MDH2, MFN2, MGST3, MPC1, MRPL11, MRPL15, MRPL34, MRPL35, MRPS11, MRPS12, MRPS15, MRPS22, MRPS30, MTRF1, MTRR, MTX2, NDUFA1, NDUFA2, NDUFA3, NDUFA5, NDUFA6, NDUFA7, NDUFA8, NDUFA9, NDUFAB1, NDUFB1, NDUFB2, NDUFB3, NDUFB4, NDUFB5, NDUFB6, NDUFB7, NDUFB8, NDUFC1, NDUFC2, NDUFS1, NDUFS2, NDUFS3, NDUFS4, NDUFS6, NDUFS7, NDUFS8, NDUFV1, NDUFV2, NNT, NQO2, OAT, OGDH, OPA1, OXA1L, PDHA1, PDHB, PDHX, PDK4, PDP1, PHB2, PHYH, PMPCA, POLR2F, POR, PRDX3, RETSAT, RHOT1, RHOT2, SDHA, SDHB, SDHC, SDHD, SLC25A11, SLC25A12, SLC25A20, SLC25A3, SLC25A4, SLC25A5, SLC25A6, SUCLA2, SUCLG1, SUPV3L1, SURF1, TCIRG1, TIMM10, TIMM13, TIMM17A, TIMM50, TIMM8B, TIMM9, TOMM22, TOMM70, UQCR10, UQCR11, UQCRB, UQCRC1, UQCRC2, UQCRFS1, UQCRH, UQCRQ, VDAC1, VDAC2, VDAC3

Column: MOL2-17-1041-s007.xlsx-Pathways_geneset-HALLMARK_PEROXISOME
Genes (104): ABCB1, ABCB4, ABCB9, ABCC5, ABCC8, ABCD1, ABCD2, ABCD3, ACAA1, ACOT8, ACOX1, ACSL1, ACSL4, ACSL5, ALB, ALDH1A1, ALDH9A1, ATXN1, BCL10, CACNA1B, CADM1, CAT, CDK7, CEL, CLN6, CLN8, CNBP, CRABP1, CRABP2, CRAT, CTBP1, CTPS1, DHCR24, DHRS3, DIO1, DLG4, ECH1, ECI2, EHHADH, ELOVL5, EPHX2, ERCC1, ERCC3, ESR2, FABP6, FADS1, FDPS, FIS1, GNPAT, GSTK1, HAO2, HMGCL, HRAS, HSD11B2, HSD17B11, HSD17B4, HSD3B7, IDE, IDH1, IDH2, IDI1, ISOC1, ITGB1BP1, LONP2, MLYCD, MSH2, MVP, NR1I2, NUDT19, PABPC1, PEX11A, PEX11B, PEX13, PEX14, PEX2, PEX5, PEX6, PRDX1, PRDX5, RDH11, RETSAT, RXRG, SCGB1A1, SCP2, SEMA3C, SERPINA6, SIAH1, SLC23A2, SLC25A17, SLC25A19, SLC25A4, SLC27A2, SLC35B2, SMARCC1, SOD1, SOD2, STS, SULT2B1, TOP2A, TSPO, TTR, UGT2B17, VPS4B, YWHAH

Column: MOL2-17-1041-s007.xlsx-Pathways_geneset-HALLMARK_MYC_TARGETS_V2
Genes (58): AIMP2, BYSL, CBX3, CDK4, DCTPP1, DDX18, DUSP2, EXOSC5, FARSA, FASTKD4, GNL3, GRWD1, HK2, HSPD1, HSPE1, IMP4, IPO4, LAS1L, MAP3K6, MCM4, MCM5, MPHOSPH10, MRTO4, MYBBP1A, MYC, NDUFAF4, NIP7, NOC4L, NOLC1, NOP16, NOP2, NOP56, NPM1, PA2G4, PES1, PHB1, PLK1, PLK4, PPAN, PPRC1, PRMT3, PUS1, RABEPK, RCL1, RRP12, RRP9, SLC19A1, SLC29A2, SORD, SRM, SUPV3L1, TCOF1, TFB2M, TMEM97, UNG, UTP20, WDR43, WDR74

Column: MOL2-17-1041-s007.xlsx-Pathways_geneset-HALLMARK_ESTROGEN_RESPONSE_LATE
Genes (200): ABCA3, ABHD2, ACOX2, ADD3, AFF1, AGR2, ALDH3A2, ALDH3B1, AMFR, ANXA9, AREG, ARL3, ASCL1, ASS1, ATP2B4, BAG1, BATF, BCL2, BLVRB, BTG3, CA12, CA2, CACNA2D2, CALCR, CAV1, CCN5, CCNA1, CCND1, CD44, CD9, CDC20, CDC6, CDH1, CELSR2, CHPT1, CHST8, CISH, CKB, CLIC3, COX6C, CPE, CXCL12, CXCL14, CYP26B1, CYP4F11, DCXR, DHCR7, DHRS2, DLG5, DNAJC1, DNAJC12, DUSP2, DYNLT3, EEIG1, EGR3, ELOVL5, EMP2, ETFB, FABP5, FARP1, FDFT1, FGFR3, FKBP4, FKBP5, FLNB, FOS, FOXC1, FRK, GAL, GALE, GFUS, GINS2, GJB3, GLA, GPER1, HMGCS2, HOMER2, HPRT1, HR, HSPA4L, HSPB8, ID2, IDH2, IGFBP4, IGSF1, IL17RB, IL6ST, IMPA2, ISG20, ITPK1, JAK1, JAK2, KCNK5, KIF20A, KLF4, KLK10, KLK11, KRT13, KRT19, LAMC2, LARGE1, LLGL2, LSR, LTF, MAPK13, MAPT, MDK, MEST, METTL3, MICB, MOCS2, MYB, MYOF, NAB2, NBL1, NCOR2, NHERF1, NMU, NPY1R, NRIP1, NXT1, OLFM1, OPN3, OVOL2, PAPSS2, PCP4, PDCD4, PDLIM3, PDZK1, PERP, PGR, PKP3, PLAAT3, PLAC1, PLK4, PLXNB1, PPIF, PRKAR2B, PRLR, PRSS23, PTGER3, PTGES, PTPN6, RAB31, RABEP1, RAPGEFL1, RBBP8, RET, RNASEH2A, RPS6KA2, S100A9, SCARB1, SCNN1A, SCUBE2, SEMA3B, SERPINA1, SERPINA3, SERPINA5, SFN, SGK1, SIAH2, SLC16A1, SLC1A4, SLC22A5, SLC24A3, SLC26A2, SLC27A2, SLC29A1, SLC2A8, SLC7A5, SNX10, SORD, SOX3, ST14, ST6GALNAC2, STIL, SULT2B1, TFAP2C, TFF1, TFF3, TFPI2, TH, TIAM1, TJP3, TMPRSS3, TNNC1, TOB1, TOP2A, TPBG, TPD52L1, TPSAB1, TRIM29, TSPAN13, TST, UGDH, UNC13B, WFS1, XBP1, XRCC3, ZFP36

Column: MOL2-17-1041-s007.xlsx-Pathways_geneset-HALLMARK_APICAL_SURFACE
Genes (44): ADAM10, ADIPOR2, AFAP1L2, AKAP7, APP, ATP6V0A4, ATP8B1, B4GALT1, BRCA1, CD160, CROCC, CRYBG1, CX3CL1, DCBLD2, EFNA5, EPHB4, FLOT2, GAS1, GATA3, GHRL, GSTM3, HSPB1, IL2RB, IL2RG, LYN, LYPD3, MAL, MDGA1, NCOA6, NTNG1, PCSK9, PKHD1, PLAUR, RHCG, RTN4RL1, SCUBE1, SHROOM2, SLC22A12, SLC2A4, SLC34A3, SRPX, SULF2, THY1, TMEM8B

Column: MOL2-17-1041-s007.xlsx-Pathways_geneset-HALLMARK_COMPLEMENT
Genes (200): ACTN2, ADAM9, ADRA2B, AKAP10, ANG, ANXA5, APOA4, APOBEC3F, APOBEC3G, APOC1, ATOX1, BRPF3, C1QA, C1QC, C1R, C1S, C2, C3, C4BPB, C9, CA2, CALM1, CALM3, CASP1, CASP10, CASP3, CASP4, CASP5, CASP7, CASP9, CBLB, CCL5, CD36, CD40LG, CD46, CD55, CD59, CDA, CDH13, CDK5R1, CEBPB, CFB, CFH, CLU, COL4A2, CP, CPM, CPQ, CR1, CR2, CSRP1, CTSB, CTSC, CTSD, CTSH, CTSL, CTSO, CTSS, CTSV, CXCL1, DGKG, DGKH, DOCK10, DOCK4, DOCK9, DPP4, DUSP5, DUSP6, DYRK2, EHD1, ERAP2, F10, F2, F3, F5, F7, F8, FCER1G, FCN1, FDX1, FN1, FYN, GATA3, GCA, GMFB, GNAI2, GNAI3, GNB2, GNB4, GNG2, GNGT2, GP1BA, GP9, GPD2, GRB2, GZMA, GZMB, GZMK, HNF4A, HPCAL4, HSPA1A, HSPA5, IL6, IRF1, IRF2, IRF7, ITGAM, ITIH1, JAK2, KCNIP2, KCNIP3, KIF2A, KLK1, KLKB1, KYNU, L3MBTL4, LAMP2, LAP3, LCK, LCP2, LGALS3, LGMN, LIPA, LRP1, LTA4H, LTF, LYN, MAFF, ME1, MMP12, MMP13, MMP14, MMP15, MMP8, MSRB1, MT3, NOTCH4, OLR1, PCLO, PCSK9, PDGFB, PDP1, PFN1, PHEX, PIK3CA, PIK3CG, PIK3R5, PIM1, PLA2G4A, PLA2G7, PLAT, PLAUR, PLEK, PLG, PLSCR1, PPP2CB, PPP4C, PRCP, PRDM4, PREP, PRKCD, PRSS3, PRSS36, PSEN1, PSMB9, RABIF, RAF1, RASGRP1, RBSN, RCE1, RHOG, RNF4, S100A12, S100A13, S100A9, SCG3, SERPINA1, SERPINB2, SERPINC1, SERPINE1, SERPING1, SH2B3, SIRT6, SPOCK2, SRC, STX4, TFPI2, TIMP1, TIMP2, TMPRSS6, TNFAIP3, USP14, USP15, USP16, USP8, VCPIP1, WAS, XPNPEP1, ZEB1, ZFPM2

Column: MOL2-17-1041-s007.xlsx-Pathways_geneset-HALLMARK_XENOBIOTIC_METABOLISM
Genes (200): ABCC2, ABCC3, ABCD2, ABHD6, ACO2, ACOX1, ACOX2, ACOX3, ACP1, ACP2, ACSM1, ADH1C, ADH5, ADH7, AHCY, AKR1C2, AKR1C3, ALAS1, ALDH2, ALDH3A1, ALDH9A1, ANGPTL3, AOX1, AP4B1, APOE, AQP9, ARG1, ARG2, ARPP19, ASL, ATOH8, ATP2A2, BCAR1, BCAT1, BLVRB, BPHL, CA2, CASP6, CAT, CBR1, CCL25, CD36, CDA, CDO1, CES1, CFB, CNDP2, COMT, CROT, CRP, CSAD, CYB5A, CYFIP2, CYP17A1, CYP1A1, CYP1A2, CYP26A1, CYP27A1, CYP2C18, CYP2E1, CYP2J2, CYP2S1, CYP4F2, DCXR, DDAH2, DDC, DDT, DHPS, DHRS1, DHRS7, ECH1, ELOVL5, ENPEP, ENTPD5, EPHA2, EPHX1, ESR1, ETFDH, ETS2, F10, F11, FABP1, FAH, FAS, FBLN1, FBP1, FETUB, FMO1, FMO3, G6PC1, GABARAPL1, GAD1, GART, GCH1, GCKR, GCLC, GCNT2, GNMT, GSR, GSS, GSTA3, GSTM4, GSTO1, GSTT2, HACL1, HES6, HGFAC, HMOX1, HNF4A, HPRT1, HRG, HSD11B1, HSD17B2, ID2, IDH1, IGF1, IGFBP1, IGFBP4, IL1R1, IRF8, ITIH1, ITIH4, JUP, KARS1, KYNU, LCAT, LEAP2, LONP1, LPIN2, MAN1A1, MAOA, MARCHF6, MBL2, MCCC2, MPP2, MT2A, MTHFD1, NDRG2, NFS1, NINJ1, NMT1, NPC1, NQO1, PAPSS2, PC, PDK4, PDLIM5, PEMT, PGD, PGRMC1, PINK1, PLG, PMM1, POR, PPARD, PROS1, PSMB10, PTGDS, PTGES, PTGES3, PTGR1, PTS, PYCR1, RAP1GAP, RBP4, REG1A, RETSAT, SAR1B, SERPINA6, SERPINE1, SERTAD1, SHMT2, SLC12A4, SLC1A5, SLC22A1, SLC35B1, SLC35D1, SLC46A3, SLC6A12, SLC6A6, SMOX, SPINT2, SSR3, TAT, TDO2, TGFB2, TKFC, TMBIM6, TMEM176B, TMEM97, TNFRSF1A, TPST1, TTPA, TYR, UGDH, UPB1, UPP1, VNN1, VTN, XDH

Column: MOL2-17-1041-s007.xlsx-Pathways_geneset-HALLMARK_GLYCOLYSIS
Genes (200): ABCB6, ADORA2B, AGL, AGRN, AK3, AK4, AKR1A1, ALDH7A1, ALDH9A1, ALDOA, ALDOB, ALG1, ANG, ANGPTL4, ANKZF1, ARPP19, ARTN, AURKA, B3GALT6, B3GAT1, B3GAT3, B3GNT3, B4GALT1, B4GALT2, B4GALT4, B4GALT7, BIK, BPNT1, CACNA1H, CAPN5, CASP6, CD44, CDK1, CENPA, CHPF, CHPF2, CHST1, CHST12, CHST2, CHST4, CHST6, CITED2, CLDN3, CLDN9, CLN6, COG2, COL5A1, COPB2, CTH, CXCR4, CYB5A, DCN, DDIT4, DEPDC1, DLD, DPYSL4, DSC2, ECD, EFNA3, EGFR, EGLN3, ELF3, ENO1, ENO2, ERO1A, EXT1, EXT2, FAM162A, FBP2, FKBP4, FUT8, G6PD, GAL3ST1, GALE, GALK1, GALK2, GAPDHS, GCLC, GFPT1, GFUS, GLCE, GLRX, GMPPA, GMPPB, GNE, GNPDA1, GOT1, GOT2, GPC1, GPC3, GPC4, GPR87, GUSB, GYS1, GYS2, HAX1, HDLBP, HK2, HMMR, HOMER1, HS2ST1, HS6ST2, HSPA5, IDH1, IDUA, IER3, IGFBP3, IL13RA1, IRS2, ISG20, KDELR3, KIF20A, KIF2A, LCT, LDHA, LDHC, LHPP, LHX9, MDH1, MDH2, ME1, ME2, MED24, MERTK, MET, MIF, MIOX, MPI, MXI1, NANP, NASP, NDST3, NDUFV3, NOL3, NSDHL, NT5E, P4HA1, P4HA2, PAM, PAXIP1, PC, PDK3, PFKFB1, PFKP, PGAM1, PGAM2, PGK1, PGLS, PGM2, PHKA2, PKM, PKP2, PLOD1, PLOD2, PMM2, POLR3K, PPFIA4, PPIA, PPP2CB, PRPS1, PSMC4, PYGB, PYGL, QSOX1, RARS1, RBCK1, RPE, RRAGD, SAP30, SDC1, SDC2, SDC3, SDHC, SLC16A3, SLC25A10, SLC25A13, SLC35A3, SLC37A4, SOD1, SOX9, SPAG4, SRD5A3, STC1, STC2, STMN1, TALDO1, TFF3, TGFA, TGFBI, TKTL1, TPBG, TPI1, TPST1, TXN, UGP2, VCAN, VEGFA, VLDLR, XYLT2, ZNF292

Column: MOL2-17-1041-s007.xlsx-Pathways_geneset-HALLMARK_ANGIOGENESIS
Genes (36): APOH, APP, CCND2, COL3A1, COL5A2, CXCL6, FGFR1, FSTL1, ITGAV, JAG1, JAG2, KCNJ8, LPL, LRPAP1, LUM, MSX1, NRP1, OLR1, PDGFA, PF4, PGLYRP1, POSTN, PRG2, PTK2, S100A4, SERPINA5, SLCO2A1, SPP1, STC1, THBD, TIMP1, TNFRSF21, VAV2, VCAN, VEGFA, VTN

Column: MOL2-17-1041-s007.xlsx-Pathways_geneset-HALLMARK_BILE_ACID_METABOLISM
Genes (112): ABCA1, ABCA2, ABCA3, ABCA4, ABCA5, ABCA6, ABCA8, ABCA9, ABCD1, ABCD2, ABCD3, ABCG4, ABCG8, ACSL1, ACSL5, AGXT, AKR1D1, ALDH1A1, ALDH8A1, ALDH9A1, AMACR, APOA1, AQP9, AR, ATXN1, BBOX1, BCAR3, BMP6, CAT, CH25H, CROT, CYP27A1, CYP39A1, CYP46A1, CYP7A1, CYP7B1, CYP8B1, DHCR24, DIO1, DIO2, EFHC1, EPHX2, FADS1, FADS2, FDXR, GC, GCLM, GNMT, GNPAT, GSTK1, HACL1, HAO1, HSD17B11, HSD17B4, HSD17B6, HSD3B1, HSD3B7, IDH1, IDH2, IDI1, ISOC1, KLF1, LCK, LIPE, LONP2, MLYCD, NEDD4, NPC1, NR0B2, NR1H4, NR1I2, NR3C2, NUDT12, OPTN, PAOX, PECR, PEX1, PEX11A, PEX11G, PEX12, PEX13, PEX16, PEX19, PEX26, PEX6, PEX7, PFKM, PHYH, PIPOX, PNPLA8, PRDX5, PXMP2, RBP1, RETSAT, RXRA, RXRG, SCP2, SERPINA6, SLC23A1, SLC23A2, SLC27A2, SLC27A5, SLC29A1, SLC35B2, SLC67A1, SLCO1A2, SOAT2, SOD1, SULT1B1, SULT2B1, TFCP2L1, TTR

Column: MOL2-17-1041-s007.xlsx-Pathways_geneset-HALLMARK_CHOLESTEROL_HOMEOSTASIS
Genes (74): ABCA2, ACAT2, ACSS2, ACTG1, ADH4, ALCAM, ALDOC, ANTXR2, ANXA13, ANXA5, ATF3, ATF5, ATXN2, AVPR1A, CBS, CD9, CHKA, CLU, CPEB2, CTNNB1, CXCL16, CYP51A1, DHCR7, EBP, ECH1, ERRFI1, ETHE1, FABP5, FADS2, FASN, FBXO6, FDFT1, FDPS, GLDC, GNAI1, GPX8, GSTM2, GUSB, HMGCR, HMGCS1, HSD17B7, IDI1, JAG1, LDLR, LGALS3, LGMN, LPL, LSS, MAL2, MVD, MVK, NFIL3, NIBAN1, NSDHL, PCYT2, PDK3, PLAUR, PLSCR1, PMVK, PNRC1, PPARG, S100A11, SC5D, SCD, SEMA3B, SQLE, SREBF2, STARD4, STX5, TM7SF2, TMEM97, TNFRSF12A, TP53INP1, TRIB3

Column: MOL2-17-1041-s007.xlsx-Pathways_geneset-HALLMARK_REACTIVE_OXYGEN_SPECIES_PATHWAY
Genes (49): ABCC1, ATOX1, CAT, CDKN2D, EGLN2, ERCC2, FES, FTL, G6PD, GCLC, GCLM, GLRX, GLRX2, GPX3, GPX4, GSR, HHEX, HMOX2, IPCEF1, JUNB, LAMTOR5, LSP1, MBP, MGST1, MPO, MSRA, NDUFA6, NDUFB4, NDUFS2, NQO1, OXSR1, PDLIM1, PFKP, PRDX1, PRDX2, PRDX4, PRDX6, PRNP, PTPA, SBNO2, SCAF4, SELENOS, SOD1, SOD2, SRXN1, STK25, TXN, TXNRD1, TXNRD2

Column: MOL2-17-1041-s007.xlsx-Pathways_geneset-HALLMARK_INTERFERON_ALPHA_RESPONSE
Genes (97): ADAR, B2M, BATF2, BST2, C1S, CASP1, CASP8, CCRL2, CD47, CD74, CMPK2, CMTR1, CNP, CSF1, CXCL10, CXCL11, DDX60, DHX58, EIF2AK2, ELF1, EPSTI1, GBP2, GBP4, GMPR, HELZ2, HERC6, HLA-C, IFI27, IFI30, IFI35, IFI44, IFI44L, IFIH1, IFIT2, IFIT3, IFITM1, IFITM2, IFITM3, IL15, IL4R, IL7, IRF1, IRF2, IRF7, IRF9, ISG15, ISG20, LAMP3, LAP3, LGALS3BP, LPAR6, LY6E, MOV10, MVB12A, MX1, NCOA7, NMI, NUB1, OAS1, OASL, OGFR, PARP12, PARP14, PARP9, PLSCR1, PNPT1, PROCR, PSMA3, PSMB8, PSMB9, PSME1, PSME2, RIPK2, RNF31, RSAD2, RTP4, SAMD9, SAMD9L, SELL, SLC25A28, SP110, STAT2, TAP1, TDRD7, TENT5A, TMEM140, TRAFD1, TRIM14, TRIM21, TRIM25, TRIM26, TRIM5, TXNIP, UBA7, UBE2L6, USP18, WARS1

Column: MOL2-17-1041-s007.xlsx-Pathways_geneset-HALLMARK_KRAS_SIGNALING_UP
Genes (200): ABCB1, ACE, ADAM17, ADAM8, ADAMDEC1, ADGRA2, ADGRL4, AKAP12, AKT2, ALDH1A2, ALDH1A3, AMMECR1, ANGPTL4, ANKH, ANO1, ANXA10, APOD, ARG1, ATG10, AVL9, BIRC3, BMP2, BPGM, BTBD3, BTC, C3AR1, CA2, CAB39L, CBL, CBR4, CBX8, CCL20, CCND2, CCSER2, CD37, CDADC1, CFB, CFH, CFHR2, CIDEA, CLEC4A, CMKLR1, CPE, CROT, CSF2, CSF2RA, CTSS, CXCL10, CXCR4, DCBLD2, DNMBP, DOCK2, DUSP6, EMP1, ENG, EPB41L3, EPHB2, EREG, ERO1A, ETS1, ETV1, ETV4, ETV5, EVI5, F13A1, F2RL1, FBXO4, FCER1G, FGF9, FLT4, FUCA1, G0S2, GABRA3, GADD45G, GALNT3, GFPT2, GLRX, GNG11, GPNMB, GPRC5B, GUCY1A1, GYPC, H2BC3, HBEGF, HDAC9, HKDC1, HOXD11, HSD11B1, ID2, IGF2, IGFBP3, IKZF1, IL10RA, IL1B, IL2RG, IL33, IL36R, IL7R, INHBA, IRF8, ITGA2, ITGB2, ITGBL1, JUP, KCNN4, KIF5C, KLF4, LAPTM5, LAT2, LCP1, LIF, LY96, MAFB, MALL, MAP3K1, MAP4K1, MAP7, MMD, MMP10, MMP11, MMP9, MPZL2, MTMR10, MYCN, NAP1L2, NGF, NIN, NR0B2, NR1H4, NRP1, PCP4, PCSK1N, PDCD1LG2, PECAM1, PEG3, PIGR, PLAT, PLAU, PLAUR, PLEK2, PLVAP, PPBP, PPP1R15A, PRDM1, PRELID3B, PRKG2, PRRX1, PSMB8, PTBP2, PTCD2, PTGS2, PTPRR, RABGAP1L, RBM4, RBP4, RELN, RETN, RGS16, SATB1, SCG3, SCG5, SCN1B, SDCCAG8, SEMA3B, SERPINA3, SLPI, SNAP25, SNAP91, SOX9, SPARCL1, SPON1, SPP1, SPRY2, ST6GAL1, STRN, TFPI, TLR8, TMEM100, TMEM158, TMEM176A, TMEM176B, TNFAIP3, TNFRSF1B, TNNT2, TOR1AIP2, TPH1, TRAF1, TRIB1, TRIB2, TSPAN1, TSPAN13, TSPAN7, USH1C, USP12, VWA5A, WDR33, WNT7A, YRDC, ZNF277, ZNF639

Column: MOL2-17-1041-s007.xlsx-Pathways_geneset-HALLMARK_IL2_STAT5_SIGNALING
Genes (199): ABCB1, ADAM19, AGER, AHCY, AHNAK, AHR, ALCAM, AMACR, ANXA4, APLP1, ARL4A, BATF, BATF3, BCL2, BCL2L1, BHLHE40, BMP2, BMPR2, CA2, CAPG, CAPN3, CASP3, CCND2, CCND3, CCNE1, CCR4, CD44, CD48, CD79B, CD81, CD83, CD86, CDC42SE2, CDC6, CDCP1, CDKN1C, CISH, CKAP4, COCH, COL6A1, CSF1, CSF2, CST7, CTLA4, CTSZ, CXCL10, CYFIP1, DCPS, DENND5A, DHRS3, DRC1, ECM1, EEF1AKMT1, EMP1, ENO3, ENPP1, EOMES, ETFBKMT, ETV4, F2RL2, FAH, FGL2, FLT3LG, FURIN, GABARAPL1, GADD45B, GALM, GATA1, GBP4, GLIPR2, GPR65, GPR83, GPX4, GSTO1, GUCY1B1, HIPK2, HK2, HOPX, HUWE1, HYCC2, ICOS, IFITM3, IFNGR1, IGF1R, IGF2R, IKZF2, IKZF4, IL10, IL10RA, IL13, IL18R1, IL1R2, IL2RA, IL2RB, IL33R, IL3RA, IL4R, IRF4, IRF6, IRF8, ITGA6, ITGAE, ITGAV, ITIH5, KLF6, LCLAT1, LIF, LRIG1, LRRC8C, LTB, MAFF, MAP3K8, MAP6, MAPKAPK2, MUC1, MXD1, MYC, MYO1C, MYO1E, NCOA3, NCS1, NDRG1, NFIL3, NFKBIZ, NOP2, NRP1, NT5E, ODC1, P2RX4, P4HA1, PDCD2L, PENK, PHLDA1, PHTF2, PIM1, PLAGL1, PLEC, PLIN2, PLPP1, PLSCR1, PNP, POU2F1, PRAF2, PRKCH, PRNP, PTCH1, PTGER2, PTH1R, PTRH2, PUS1, RABGAP1L, RGS16, RHOB, RHOH, RNH1, RORA, RRAGD, S100A1, SCN9A, SELL, SELP, SERPINB6, SERPINC1, SH3BGRL2, SHE, SLC1A5, SLC29A2, SLC2A3, SLC39A8, SMPDL3A, SNX14, SNX9, SOCS1, SOCS2, SPP1, SPRED2, SPRY4, ST3GAL4, SWAP70, SYNGR2, SYT11, TGM2, TIAM1, TLR7, TNFRSF18, TNFRSF1B, TNFRSF21, TNFRSF4, TNFRSF8, TNFRSF9, TNFSF10, TNFSF11, TRAF1, TTC39B, TWSG1, UCK2, UMPS, WLS, XBP1

Column: MOL2-17-1041-s007.xlsx-Pathways_geneset-HALLMARK_TGF_BETA_SIGNALING
Genes (54): ACVR1, APC, ARID4B, BCAR3, BMP2, BMPR1A, BMPR2, CDH1, CDK9, CDKN1C, CTNNB1, ENG, FKBP1A, FNTA, FURIN, HDAC1, HIPK2, ID1, ID2, ID3, IFNGR2, JUNB, KLF10, LEFTY2, LTBP2, MAP3K7, NCOR2, NOG, PMEPA1, PPM1A, PPP1CA, PPP1R15A, RAB31, RHOA, SERPINE1, SKI, SKIL, SLC20A1, SMAD1, SMAD3, SMAD6, SMAD7, SMURF1, SMURF2, SPTBN1, TGFB1, TGFBR1, TGIF1, THBS1, TJP1, TRIM33, UBE2D3, WWTR1, XIAP
